Gene lists read by software from the paper's tables and supplementary files (Rummagene). Names were converted to human gene symbols, whatever the organism studied; row order is not kept.

Genes (1513): A4GALT, AADAC, AAMDC, ABCB1, ABCC2, ABCC3, ABCC6, ABCD1, ABCG2, ABCG5, ABCG8, ABHD17A, ABHD3, ABHD6, ABI3, ACAA1, ACAA2, ACAD11, ACADL, ACADM, ACADS, ACADVL, ACAT2, ACBD4, ACE, ACE2, ACER1, ACKR3, ACO1, ACOT1, ACOT11, ACOT12, ACOT2, ACOT4, ACOT8, ACOX1, ACOX2, ACP6, ACSF2, ACSL1, ACSL5, ACSM3, ACSM5, ACSS1, ACTG2, ACTN2, ACY1, ACY3, ADA, ADAM19, ADAM2, ADAMDEC1, ADAMTS5, ADAMTSL1, ADAMTSL5, ADAP1, ADCYAP1, ADCYAP1R1, ADGRA1, ADGRG2, ADGRG4, ADGRG5, ADGRG7, ADH1C, ADH4, ADIPOR2, ADORA2A, ADPRM, ADTRP, AFP, AGAP2, AGMAT, AGMO, AGPAT2, AGR2, AIF1, AK2, AK3, AKNA, AKR1B10, ALAS1, ALB, ALDH16A1, ALDH1A1, ALDH1A3, ALDH1B1, ALDH1L1, ALDH1L2, ALDH2, ALDH3A1, ALDH3A2, ALDH3B1, ALDH4A1, ALDH7A1, ALDOB, ALPI, ALPP, AMDHD2, AMN, AMOTL1, ANGPTL4, ANKRD63, ANKRD9, ANKS4B, ANO6, ANO7, ANO9, ANPEP, ANXA13, AOC1, AP1S3, APAF1, APOA1, APOA2, APOA4, APOB, APOBEC3B, APOC2, APRT, AQP11, AQP3, AQP7, AREG, ARF5, ARF6, ARG2, ARHGAP27, ARHGAP36, ARHGAP4, ARHGAP42, ARHGEF26, ARL14, ARMCX1, ARMCX4, ARPC4, ARSG, ASB15, ASB2, ASB9, ASIC5, ASPSCR1, ATF5, ATOH1, ATOX1, ATP10B, ATP1A1, ATP2B3, ATP6V1B1, ATP7B, B3GALNT1, B3GNT3, B3GNT7, B4GALNT1, B4GALNT2, B4GALNT3, BAIAP2L2, BAK1, BARX2, BATF2, BATF3, BBOX1, BCAN, BCAR3, BCAS1, BCHE, BCL2A1, BCL2L14, BCL2L15, BCO2, BDH1, BDH2, BFSP2, BICC1, BKGD, BLK, BMP2, BMP2K, BMP8A, BMPER, BPIFB3, BPNT1, BRI3BP, BST1, BTNL2, C11orf24, C11orf86, C11orf96, C14orf39, C17orf78, C19orf12, C19orf25, C1QL2, C1R, C1orf162, C1orf210, C3orf52, C4orf54, C6, C8orf34, CA13, CA2, CA9, CABYR, CACNA1E, CACNA1I, CACNA1S, CADM3, CALML4, CAPG, CAPN13, CAPN3, CAPN8, CAPS2, CARD11, CARD14, CARTPT, CASP1, CASP3, CASP6, CASP7, CASP8, CAT, CBLC, CBR1, CBR3, CCDC107, CCDC116, CCDC134, CCDC183, CCDC68, CCDC78, CCDC85B, CCDC88B, CCDC88C, CCK, CCL19, CCL21, CCL25, CCL28, CCL5, CCR1, CD101, CD200R1L, CD207, CD248, CD300C, CD300LF, CD302, CD36, CD38, CD59, CD7, CD79A, CD79B, CD82, CDA, CDC42SE1, CDC50B, CDH17, CDH19, CDH7, CDH8, CDHR1, CDHR2, CDHR5, CDK14, CDK18, CDK5RAP1, CDKN1A, CDR2, CDS1, CDT1, CDX1, CDX2, CEACAM1, CEACAM18, CEACAM20, CEBPA, CFB, CFD, CFTR, CGREF1, CHDH, CHGB, CHL1, CHMP1A, CHMP6, CHN2, CHP2, CHPT1, CHRM1, CHRM2, CHRNA2, CHRNA3, CHRNA4, CHRNB4, CHRNE, CHST4, CIB1, CIDEB, CIDEC, CKB, CLCA1, CLCA4, CLCN2, CLDN15, CLDN7, CLDN8, CLEC12B, CLEC1B, CLEC6A, CLIC1, CLIC5, CLRN3, CLVS1, CMBL, CMTM8, CNDP1, CNDP2, CNGB3, CNIH4, CNKSR2, CNN1, CNN2, CNNM4, CNPY1, CNTFR, CNTN1, CNTN2, CNTNAP5, COBL, COL14A1, COL28A1, COL3A1, COL5A2, CORIN, CORO1A, CORO1B, CORO2A, CORO2B, COX5A, COX7A1, COXFA4L3, CPLX1, CPNE7, CPS1, CPT2, CPXM1, CRAT, CRB1, CREB3L3, CRIP1, CROT, CRYGN, CRYL1, CRYM, CS, CSF2, CSF2RB, CST6, CTH, CTLA4, CTSH, CTSZ, CTTNBP2, CUBN, CX3CL1, CXCL10, CXCL13, CXCL14, CXCR4, CXorf65, CYB561A3, CYB5A, CYBA, CYBRD1, CYC1, CYCS, CYP17A1, CYP1B1, CYP27A1, CYP2B6, CYP2C18, CYP2C8, CYP2C9, CYP2J2, CYP3A5, CYP3A7, CYP4A11, CYP4B1, CYP4F11, CYP4F12, CYP4F2, CYP4F3, CYP4V2, CYP4X1, CYTIP, DAB1, DACH1, DAO, DBH, DBI, DCAF15, DCT, DCX, DDI2, DDO, DECR1, DECR2, DEF6, DEGS2, DEPDC7, DERA, DERL3, DES, DGAT1, DGAT2, DGKE, DHRS1, DHRS11, DIO2, DLGAP1, DLX1, DMKN, DMTN, DNAAF1, DNAH6, DNAH7, DNAH8, DNAJC22, DNASE1, DNASE1L3, DNM3, DNMBP, DOCK5, DOK3, DOLPP1, DPEP1, DPP4, DPP7, DPPA5, DPYD, DQX1, DRP2, DSEL, DZIP3, E2F1, EBF2, ECE2, ECH1, ECI1, EDAR, EDF1, EDIL3, EFEMP1, EFHD1, EFHD2, EFNA1, EGF, EGLN3, EGR3, EHD1, EHHADH, EID3, EIF6, ELAVL2, ELAVL3, ELF3, ELF4, EML5, ENO1, ENO2, ENPEP, ENPP3, ENPP7, ENTPD5, ENTPD8, EPB41L4A, EPDR1, EPHA1, EPHA5, EPHX1, EPHX2, EPN1, EPS8, EPS8L3, EPSTI1, ERBB3, EREG, ERICH4, ERN2, ESD, ESPN, ETFB, EXOC3L4, EXTL2, EYA1, EYA4, EZR, F13A1, FAABTP, FABP1, FABP2, FABP7, FADS1, FADS2, FAIM2, FAM110C, FAM131B, FAM162A, FAM171B, FAM234A, FAM3B, FAS, FBLIM1, FBLN1, FBLN7, FBN1, FBP1, FBP2, FBXL2, FBXL8, FCGBP, FCHO1, FCRLA, FGR, FHL2, FKBP2, FKBP6, FMN1, FMO1, FMO3, FMO4, FMO5, FOS, FOSL2, FOXF2, FOXQ1, FRK, FRMD3, FRMD5, FRMD8, FSTL1, FSTL5, FUCA1, FUCA2, FUT4, FZD10, G6PC2, GABRP, GADD45A, GAL3ST2, GALM, GALNT6, GAP43, GATA4, GATA5, GATA6, GCHFR, GCKR, GCLC, GCNT3, GCNT4, GDA, GDPD2, GEMIN7, GFPT2, GFRA3, GGACT, GGT1, GGT6, GHRL, GIMAP1, GIMAP1-GIMAP5, GIMAP6, GIMAP7, GIMD1, GIP, GIPC2, GJA1, GJC2, GLIPR1, GLIS1, GLOD5, GLP2R, GLRX, GMFG, GMIP, GML, GNA11, GOLT1A, GOT1, GPA33, GPCPD1, GPD1, GPD2, GPR132, GPR151, GPR155, GPR160, GPR37L1, GPR45, GPR55, GPSM2, GPT, GPX4, GRAP, GRID1, GRIK3, GRIN1, GRIP1, GRK6, GRP, GSDMD, GSS, GSTA3, GSTA5, GSTK1, GSTM2, GSTM4, GSTM5, GSTO1, GSTP1, GUCA2A, GUCA2B, GUCD1, GUCY2C, GUCY2D, GZMA, HAAO, HACL2, HADHA, HAND2, HAPLN4, HAUS5, HBB, HCK, HCLS1, HCN1, HDHD3, HECTD3, HECW1, HEPH, HES2, HHIP, HKDC1, HLA-A, HLA-DMB, HLA-DQB1, HLA-E, HMG20B, HMGCL, HMGCS2, HNF4A, HNF4G, HOMER2, HOOK2, HPCAL4, HPGD, HPSE, HS3ST3A1, HSD17B11, HSD17B2, HSD17B4, HSD17B6, HSD3B1, HSPB6, HSPB8, HTATIP2, ICA1L, ID1, ID2, ID3, IDH1, IDO1, IER2, IER5, IFI30, IFI35, IFI44, IFI44L, IFIT1, IFIT1B, IFNGR2, IFNLR1, IFT80, IFT81, IGFALS, IGFBP2, IGFBP5, IGSF11, IGSF23, IGSF3, IGSF9, IHH, IL10RA, IL15, IL16, IL18, IL22RA1, IL23R, IL5RA, IL9R, INSL6, IQGAP2, IQSEC3, IRAK2, IRAK4, IRF1, IRF5, IRF8, ISG20, ISM1, ISX, ITGA1, ITGAE, ITGAX, ITGB7, ITLN1, ITPK1, IVD, IYD, JAKMIP2, JUNB, KALRN, KBTBD11, KBTBD12, KCNA1, KCNA2, KCNA4, KCNA6, KCNF1, KCNH5, KCNIP4, KCNK10, KCNK5, KCNN3, KCNQ3, KCNT2, KCTD14, KHK, KIF19, KIF21B, KIF5A, KIFAP3, KLC4, KLF4, KLF5, KLK13, KLK3, KNG1, KPNA2, KRT20, KRT8, KSR1, L1CAM, LAD1, LAG3, LAIR1, LAMB3, LARP6, LARS2, LCAT, LCT, LDB3, LDHA, LDLRAP1, LEAP2, LETM1, LGALS2, LGALS3, LGALS4, LGALS9B, LGI4, LHFPL3, LHPP, LIMA1, LIMCH1, LIN7A, LIPA, LIPE, LIPH, LITAF, LIX1, LMBR1L, LMNTD1, LMX1A, LPAR5, LPGAT1, LPIN2, LPIN3, LRAT, LRG1, LRR1, LRRC19, LRRC38, LRRC66, LRRK1, LRRN1, LRRN4CL, LRRTM2, LSAMP, LSMEM2, LTB, LTB4R2, LTBP2, LUZP2, LY6D, LY6G5B, LY75, LY86, LYPD8, MAF, MALL, MALRD1, MAOA, MAP1A, MAP2K3, MAPK13, MAPK15, MAPT, MATK, MATN2, MCU, MDH2, ME1, ME2, MEP1A, MEP1B, MERTK, MEST, METRNL, MFAP3L, MFAP5, MFSD2A, MGAM, MGAT4A, MGST1, MGST2, MGST3, MICAL1, MIF4GD, MISP, MLIP, MME, MMP10, MNS1, MOCOS, MOGAT2, MOV10, MPND, MPP1, MPPED2, MRI1, MS4A10, MS4A12, MS4A8, MSH5, MSLN, MSRA, MST1R, MTCH2, MTMR7, MTTP, MUC13, MUC2, MUC3A, MVP, MXD1, MXI1, MYCL, MYH14, MYL7, MYLK, MYO1A, MYO1D, MYO1G, MYO5B, MYO7B, MYOM3, MYRFL, MYZAP, NAALADL1, NAB2, NADK, NADK2, NADSYN1, NAGS, NAPB, NAPRT, NAPSA, NAT1, NAT8, NAV3, NCAM2, NCOA4, NDRG4, NEB, NECAB1, NECAP2, NEFL, NELL2, NET1, NETO1, NEURL3, NFATC1, NFE2L2, NFKB2, NID1, NKAIN2, NLRC4, NLRP10, NLRP6, NLRP9, NMUR1, NOS1, NOTUM, NOXA1, NPC1L1, NPY, NQO1, NR0B2, NR1H3, NR1H4, NR1I2, NR1I3, NREP, NRG4, NRIP3, NRSN1, NRSN2, NSG1, NT5E, NTRK2, NUAK2, NUCB2, NUGGC, OASL, OAT, OCSTAMP, OGDHL, OGN, OLFM1, OLIG2, OMG, ONECUT2, OPTN, OSGIN1, OSTF1, OTC, OTOA, OTOP3, OVOL1, P2RY10, P4HA2, PACRG, PAFAH1B3, PAFAH2, PAQR7, PAQR9, PARVA, PAX8, PBX4, PCDHGA11, PCK1, PCSK1, PCSK5, PCYT2, PDCD6, PDE1C, PDE9A, PDLIM1, PDLIM2, PDSS1, PDYN, PDZK1, PEPD, PERP, PEX11A, PEX16, PFKFB3, PFKFB4, PGD, PGM1, PGM2L1, PHLPP2, PHOSPHO1, PHOX2B, PHYH, PI15, PI16, PI4K2B, PIANP, PIGR, PIM1, PIPOX, PIRT, PISD, PITX2, PKHD1, PKHD1L1, PKIG, PKLR, PKP3, PLA1A, PLA2G12B, PLA2G2D, PLA2G7, PLAC8, PLAGL1, PLBD1, PLCB3, PLCE1, PLEC, PLEK2, PLEKHA7, PLEKHF1, PLEKHG2, PLEKHG6, PLEKHO1, PLEKHO2, PLIN2, PLIN3, PLP1, PLPP2, PLS1, PLXDC2, PM20D1, PMM1, PNP, PNPLA2, PODN, PON2, POR, PPA1, PPARA, PPARD, PPARG, PPARGC1A, PPCS, PPDPF, PPEF2, PPM1J, PPP1R14D, PPP1R1A, PPP2R2B, PPP2R2C, PRAP1, PRDM16, PRDX5, PREPL, PRKCD, PRKD1, PRKG2, PRLR, PRMT8, PRND, PROZ, PRPH, PRR15, PRR5, PRRT3, PRSS3, PSD2, PSMB10, PSMB8, PSMB9, PSME2, PSTPIP1, PTGER3, PTGER4, PTGR1, PTK6, PTN, PTPN18, PTPN22, PTPRCAP, PTPRH, PTTG1, PXDC1, PYCARD, PYM1, QPCT, RAB11FIP1, RAB17, RAB30, RAB3C, RAB3D, RAB43, RAB6B, RAB9A, RABEP2, RARRES1, RASD1, RASGRF1, RASGRP2, RASL10B, RASSF10, RBFOX1, RBM3, RBM38, RBM47, RBP2, RCSD1, RDH16, REEP1, REEP6, REG3A, REG4, RELB, REP15, RERG, RETSAT, RHBG, RHOBTB1, RHOC, RHOD, RHOF, RIT2, RMDN3, RNASEL, RNF128, RNF152, RNF186, RNF19B, ROBO3, RORC, RPL10, RPS12, RPS6KA1, RRP36, RSPO2, RTP1, S100A10, S100B, S100G, S1PR4, SACK1B, SACK1C, SAMD11, SAPCD1, SAT1, SBNO2, SBSPON, SCARA3, SCARB1, SCIN, SCN7A, SCN9A, SCRN1, SDCBP2, SDHD, SEC14L2, SEC23A, SECTM1, SEMA3C, SEMA4A, SEMA4G, SEMA6A, SEPHS2, SERHL2, SERINC2, SERPINA1, SERPINB1, SERPINB5, SERPINC1, SERPINF2, SERPINI1, SERTAD1, SFN, SFRP1, SFRP4, SGCD, SGIP1, SGK1, SGK2, SGTB, SH2D6, SH2D7, SH3RF2, SHANK2, SHC3, SHISA8, SHOX2, SI, SIGLEC10, SIGLEC8, SIPA1, SLA, SLC10A2, SLC10A4, SLC10A5, SLC11A2, SLC13A1, SLC13A2, SLC15A1, SLC16A1, SLC16A3, SLC16A5, SLC16A6, SLC16A9, SLC17A4, SLC18A3, SLC19A1, SLC19A3, SLC20A1, SLC22A1, SLC22A13, SLC22A2, SLC22A5, SLC23A1, SLC25A10, SLC25A15, SLC25A20, SLC25A24, SLC25A33, SLC25A34, SLC25A35, SLC25A45, SLC25A5, SLC26A1, SLC26A2, SLC26A3, SLC26A6, SLC27A2, SLC27A4, SLC28A1, SLC28A2, SLC2A13, SLC2A5, SLC2A7, SLC2A9, SLC30A10, SLC30A2, SLC35D1, SLC35D3, SLC35E3, SLC35F2, SLC35G1, SLC37A2, SLC37A4, SLC38A1, SLC39A14, SLC39A4, SLC3A1, SLC40A1, SLC44A4, SLC46A1, SLC47A1, SLC4A1, SLC4A4, SLC4A5, SLC4A7, SLC51A, SLC51B, SLC52A2, SLC5A1, SLC5A11, SLC5A7, SLC5A9, SLC67A1, SLC67A2, SLC6A19, SLC6A20, SLC6A3, SLC6A8, SLC7A7, SLC7A9, SLC9A2, SLC9A3, SLC9B2, SLCO2B1, SLITRK6, SLPI, SMAD7, SMAGP, SMIM24, SMPDL3B, SMPX, SNAP91, SNRNP25, SNRNP35, SNX20, SNX7, SNX9, SOAT2, SORD, SOSTDC1, SOWAHB, SOX10, SP140, SP5, SPA17, SPAG5, SPC25, SPI1, SPINK4, SPNS2, SPOCK1, SPP1, SPRN, SPTLC2, SRI, SRRM4, SRXN1, ST14, ST3GAL4, ST3GAL6, ST8SIA6, STAC, STAP2, STEAP3, STK10, STK17B, STK32A, STK32B, STMN2, STYK1, SULF2, SULT1B1, SULT2B1, SUN3, SV2C, SYCP1, SYK, SYN2, SYN3, SYNDIG1, SYNGR3, SYP, SYPL2, SYT1, SYT12, SYT17, SYT6, TAC1, TACR1, TAF9B, TAGLN, TAGLN3, TALDO1, TANC2, TAP1, TAP2, TAS1R2, TBC1D10C, TBC1D19, TBX3, TEK, TF, TFEB, TFF3, TG, TGFB1, TGFBI, THBS4, THSD4, THSD7B, TIMP1, TINAG, TIPE2, TKFC, TKT, TLCD2, TLDC2, TM4SF20, TM4SF5, TM6SF2, TMC3, TMC5, TMC8, TMCO4, TMEM100, TMEM106A, TMEM120A, TMEM139, TMEM150B, TMEM154, TMEM171, TMEM179, TMEM229A, TMEM236, TMEM243, TMEM253, TMEM258, TMEM37, TMEM41A, TMEM45B, TMEM54, TMEM72, TMEM82, TMEM86A, TMEM86B, TMEM89, TMEM98, TMOD1, TMPRSS15, TMPRSS2, TMPRSS4, TNFAIP3, TNFRSF13C, TNFRSF8, TNFSF11, TNFSF13, TNFSF18, TNFSF4, TNIP1, TNNT2, TNS4, TP73, TPH1, TPH2, TPI1, TPMT, TPPP3, TPRN, TPSG1, TRADD, TREH, TREX1, TRHDE, TRIM15, TRIM31, TRIM38, TRIM40, TRPA1, TRPC7, TRPM2, TRPM4, TRPM5, TSGA10, TSKU, TSLIG3C, TSPAN10, TSPAN18, TSPAN8, TSSK2, TTC39C, TTC7A, TTLL2, TTYH1, TTYH3, TUB, TUBA1C, TUBAL3, TUBB2B, TUBB3, TXN, TXNRD1, TYMP, UBALD2, UBD, UBE2L6, UCHL1, UCP2, UGCG, UGDH, UGT1A1, UGT1A4, UGT1A6, UGT2A3, UGT2B10, UGT2B28, UGT2B7, UNC119, UNC5B, UNC5CL, UNC93A, UNC93B1, UQCRC1, UQCRFS1, USE1, USH1C, USP2, UTF1, VASP, VAT1L, VAV2, VCAM1, VIL1, VILL, VIP, VMP1, VNN1, VPS37B, VSTM5, VWCE, WAS, WIPF3, XCR1, XDH, XKR4, XKR9, XRRA1, XYLB, ZBED6, ZBTB32, ZBTB7B, ZC3H12A, ZCCHC12, ZDHHC9, ZFP36, ZFPM1, ZMAT4, ZNF296, ZNF442, ZNF569, ZNF575, ZNF593, ZNF624, ZNF667, ZP2, ZYX
Column: 42003_2024_6527_MOESM4_ESM.xlsx-Sheet1-Unnamed_8

Genes (1093): AASS, ABCC2, ABCG5, ABHD14B, ACKR3, ACOT12, ACSM3, ACSM5, ACTA2, ACTG2, ADAM28, ADAMTS1, ADARB2, ADGRA3, ADH4, ADHFE1, ADM2, ADRA1D, ADTRP, AEBP1, AFF3, AFM, AHSG, AICDA, AJAP1, ALB, ALDH1L1, ALDH1L2, ALDH6A1, ALDH7A1, ALDOB, ALPP, AMIGO2, AMMECR1, AMY2A, AMY2B, ANG, ANKLE1, ANO1, AOC1, APBB1IP, APOA1, APOA4, APOB, APOC2, APOH, AQP1, AQP4, ARAP2, ARG2, ARHGAP11A, ARHGDIG, ARHGEF6, ASB11, ASB16, ASF1B, ASNS, ASPM, ATAD2, ATAD2B, ATAD5, ATF5, ATM, ATP2C2, ATP4A, ATP8A1, AUNIP, AURKA, AURKB, AVPI1, AZGP1, B4GALT4, BACH2, BANK1, BARD1, BARX1, BASP1, BAZ1A, BBOX1, BCAM, BCAR3, BCAT2, BCKDHB, BCKDK, BCL11A, BCL6, BDH2, BHLHA15, BIRC6, BLM, BLNK, BMP2K, BNIP3, BOC, BOK, BPHL, BPTF, BRCA1, BRCA2, BRI3, BRIP1, BRWD3, BTAF1, BTK, BTNL2, BUB1, BUB1B, C11orf86, C1QTNF2, C1RL, C1orf115, C2, C21orf91, C7, CA11, CA4, CABP2, CACHD1, CAMK1, CAPS2, CARD10, CASP8AP2, CAV1, CAV2, CBL, CCDC107, CCDC122, CCDC152, CCDC18, CCDC3, CCDC68, CCDC71L, CCDC80, CCKAR, CCL11, CCL17, CCL19, CCL25, CCL28, CCNA2, CCNB1, CCNF, CCR6, CD14, CD180, CD209, CD300E, CD55, CD72, CD83, CDC20, CDC42EP1, CDC45, CDC6, CDC7, CDCA2, CDCA3, CDCA7, CDCA8, CDH17, CDH23, CDHR2, CDHR5, CDK1, CDK5RAP1, CDX2, CEACAM18, CEACAM20, CEBPD, CEL, CELA1, CELA2A, CELA3A, CELA3B, CELF2, CELSR1, CELSR2, CENPE, CENPF, CENPN, CEP128, CEP192, CEP295, CEP55, CEP85, CERS3, CES1, CFD, CGNL1, CGREF1, CHAD, CHAF1A, CHORDC1, CHRD, CHRDL2, CHST2, CHST3, CHSY1, CIDEB, CIITA, CIT, CKAP2, CKAP2L, CKAP5, CLCA1, CLCA4, CLDN10, CLDN15, CLDN2, CLDN5, CLEC3B, CLEC4F, CLHC1, CLIC6, CLMB, CLPS, CLRN3, CLSPN, CLVS2, CNBD2, CNDP1, CNN1, CNOT1, CNPY2, COCH, COL22A1, COL4A5, COL4A6, COL7A1, COPZ2, COXFA4L2, CPA1, CPA2, CPB1, CPS1, CPSF2, CPXM2, CRACR2B, CREB3L1, CREB3L3, CRLF1, CRYAB, CSE1L, CSRP1, CSRP2, CSTF2, CTRB2, CTRC, CTRL, CTSV, CUBN, CUZD1, CXCL6, CXCR5, CYBB, CYGB, CYP1B1, CYP2B6, CYP2C18, CYP2C8, CYP2C9, CYP39A1, CYP3A5, CYP4A11, CYP4F12, CYS1, CYTL1, DAB2, DBF4, DBP, DBT, DCK, DCN, DCSTAMP, DCT, DCX, DDX21, DEK, DENND4A, DENND5B, DEPDC5, DHFR, DIAPH3, DIO1, DLGAP5, DMBT1, DMXL1, DNAJC15, DNASE1, DNMT1, DOCK11, DOCK2, DOCK8, DOK7, DPF1, DTL, DUOX2, DUOXA2, DUSP1, DZIP3, E2F2, E2F3, E2F7, E2F8, ECM1, ECM2, ECSCR, ECT2, EFCAB12, EFEMP1, EFNA3, EGF, EGFL7, EIF4EBP1, ELF1, ELMO1, ELN, EML4, ENDOU, ENHO, ENO1, ENPP1, ENTPD2, EP300, EPHB4, EPHX2, EPS8L1, ERCC6L, ERG, ERI1, ERICH4, ERP27, ESAM, ESCO2, ESPL1, EVA1B, EXO1, EZH2, F3, F5, FA2H, FABP1, FABP2, FABP4, FAM149A, FAM151A, FAM180A, FANCD2, FANCM, FBLN2, FBLN5, FBLN7, FBP1, FBXW10, FCAMR, FCGBP, FCHSD2, FEN1, FGA, FGF10, FGF21, FGFR1, FGFRL1, FGG, FGR, FHL1, FIGNL1, FKBP11, FLNC, FLRT2, FMO2, FNBP1, FNDC9, FOS, FOXC1, FOXM1, FSBP, FUT1, FXYD1, FXYD3, FXYD6, GABRA3, GABRA4, GABRQ, GAL, GAL3ST2, GALNT18, GAMT, GAS1, GAS6, GATA4, GATM, GBGT1, GBP3, GCAT, GCSAM, GDA, GDF10, GEN1, GGH, GIMD1, GIP, GJA5, GJB1, GJB2, GLCCI1, GLI1, GLOD5, GLS2, GNG11, GNG8, GNMT, GP2, GPC3, GPER1, GPR20, GRID2IP, GRIN2B, GRTP1, GSDMC, GSTA3, GSTA5, GSTM1, GSTP1, GTSE1, GUCA2B, HABP2, HAPLN3, HBE1, HBEGF, HCFC1, HCLS1, HDAC9, HDC, HEATR1, HELLS, HELZ2, HGFAC, HHIP, HIRIP3, HK2, HLA-A, HLA-DMA, HLA-E, HLF, HMCES, HMMR, HOMER2, HOXA5, HPD, HPN, HROB, HSD17B13, HSD17B6, HSD17B7, HSD3B1, HSPB1, HSPH1, ICA1L, IDI1, IFI44L, IFIT1, IFITM2, IFITM3, IFRD1, IFT20, IGF1, IGF2, IGFBP4, IGFBP6, IKZF1, IKZF3, IL11RA, IL17RE, IL21R, IL27, IL4I1, IMMP1L, INCENP, INMT, INPP5D, IRF4, IRF8, IRX3, ISLR, ISX, ITGA7, ITGA8, ITGAD, ITGAL, ITGAX, ITGB4, ITIH1, ITIH4, ITM2A, ITPKA, ITPR2, ITSN2, IYD, JAG1, JAM2, JAM3, JHY, JPH2, KANK2, KANK3, KAT6A, KBTBD6, KCNA3, KCNIP2, KCNN1, KCNQ1, KCNQ5, KCTD4, KDELR3, KIF11, KIF14, KIF15, KIF18A, KIF18B, KIF20A, KIF20B, KIF22, KIF23, KIF2C, KIF4A, KIFC1, KLF15, KLF9, KLHDC7A, KLHL14, KLHL6, KLK10, KLK3, KLK9, KNG1, KNTC1, KPNA2, KRT18, KRT19, LAMB2, LAMC3, LAX1, LBP, LCMT1, LCN2, LCT, LDB2, LDHB, LEAP2, LEPR, LGI2, LIFR, LIG1, LILRB3, LIPG, LLGL2, LMNB1, LMOD1, LNPEP, LONRF3, LPXN, LRFN2, LRRC19, LRRK2, LRRN4, LTF, LY9, LYPD1, LYPD5, LYPD6, LYPD8, LYRM7, LYST, LYVE1, MACROD1, MALRD1, MAP1LC3A, MAP4K1, MAPK15, MASTL, MATN4, MBD4, MCFD2, MCM10, MCM2, MCM3, MCM4, MCM5, MCM6, MCM7, MDN1, ME3, MED13, MED31, MEF2B, MEF2C, MELK, MEOX2, MEP1A, MEP1B, METTL26, MFAP5, MFSD2A, MGAM, MGARP, MGP, MICAL2, MIS18BP1, MKI67, MKX, MLXIPL, MME, MMP10, MMP7, MMP8, MOGAT2, MOSPD1, MPC1, MRPL53, MRPS24, MS4A10, MS4A12, MSH6, MSRB1, MSRB3, MTF2, MTMR14, MTR, MTTP, MTUS2, MUC13, MUC2, MUC6, MUSTN1, MXRA8, MYBL1, MYBL2, MYH11, MYH15, MYL9, MYLK, MYO1A, MYO1E, MYO1G, MYO5C, MYO7B, MYOM1, MYORG, MYRFL, MYRIP, NAA40, NAALADL1, NAGA, NASP, NCAPD2, NCAPG, NCAPG2, NCAPH, NCKAP1L, NCOA3, NDC1, NDC80, NDRG1, NDRG2, NDUFA7, NDUFB4, NDUFB9, NEB, NEIL1, NEK2, NFIA, NFIX, NGF, NIPBL, NKD1, NLRP6, NME2, NOS1, NOTCH4, NOX4, NPAS2, NPC1L1, NPHS1, NR1D1, NR1D2, NR2F2, NR5A2, NRIP1, NRTN, NT5E, NTN1, NTS, NUAK1, NUCB2, NUF2, NUGGC, NUP107, NUP160, NUP205, NUP214, NUP62, NUPR1, NUSAP1, NUTF2, NXPE4, NXPH2, NYAP2, OBP2A, OGN, OMD, OSBPL8, OSCP1, OSR1, OTC, OTOA, OTOP3, P2RX1, P2RY14, P3H4, PABPN1L, PAGR1, PAH, PAQR5, PARP1, PAX5, PCBD1, PCK1, PCSK4, PCSK9, PDGFRA, PDIA2, PDS5B, PDZK1, PDZK1IP1, PEG10, PENK, PER3, PET100, PEX11G, PGC, PGM5, PHF19, PHF6, PHIP, PHLDA3, PHLDB1, PI16, PIF1, PIK3AP1, PIK3C2B, PIK3CG, PIM3, PKHD1L1, PKN3, PLA2G12B, PLA2G1B, PLCG2, PLEK, PLEKHA2, PLET1, PLG, PLIN4, PLK1, PLK2, PLK4, PLPP5, PLS1, PNLIP, PNLIPRP1, PNLIPRP2, PNP, PODN, POLA1, POLE, POLH, POLQ, POU2AF1, POU2F1, POU2F2, PPIC, PPP1R14A, PPP1R14D, PPP1R16B, PPP1R1B, PPP1R42, PRC1, PRDX4, PRELP, PREP, PRKCB, PRKDC, PRODH2, PROM2, PRR11, PRR15L, PRSS1, PRSS2, PRSS23, PRSS3, PRSS8, PSIP1, PTF1A, PTGER3, PTGIS, PTK2B, PTK7, PTPRH, PWWP2B, PYCR1, QPCT, QSOX1, QSOX2, RAB11FIP1, RAB13, RAB26, RAB33A, RAB3D, RACGAP1, RAD51, RAD54B, RAD54L, RAG1, RALGPS2, RANBP3L, RANGAP1, RAP1GAP, RAPGEF6, RARRES2, RASGRP3, RASL12, RASSF6, RBL1, RBP1, RBP2, RBPJL, REEP5, REG1A, REG1B, REG3A, REG3G, REG4, REL, RETN, RFC1, RFWD3, RFX7, RGMA, RGS11, RGS13, RHBDF1, RIT2, RNASE1, RNASE4, RNF150, RNF212, RNF39, RPL21, RPRM, RPS27L, RRM1, RSPO1, RUBCN, S100A16, S1PR2, SACK1C, SAMSN1, SARDH, SCIMP, SCIN, SCN4B, SCO2, SCTR, SDR9C7, SEC14L2, SEC61G, SELENBP1, SELP, SEMA3F, SEMA3G, SERPINA10, SERPINA7, SERPINF1, SERPINF2, SERPINI2, SETBP1, SFTPD, SH2B2, SH3BP2, SHCBP1, SI, SIGLEC9, SIX4, SKA3, SKIL, SLAMF1, SLAMF6, SLBP, SLC12A8, SLC13A1, SLC15A1, SLC15A3, SLC22A1, SLC25A19, SLC25A35, SLC27A1, SLC27A2, SLC28A1, SLC2A12, SLC2A4, SLC2A7, SLC30A10, SLC30A2, SLC30A3, SLC38A3, SLC38A5, SLC39A5, SLC3A1, SLC41A2, SLC46A1, SLC47A1, SLC4A5, SLC51A, SLC51B, SLC5A1, SLC6A20, SLC6A9, SLC7A3, SLC7A9, SLC9A3, SLC9A7, SLCO5A1, SLPI, SMARCC1, SMARCD3, SMC1A, SMC2, SMC4, SMCHD1, SMIM17, SMOC2, SMTN, SMTNL2, SNTG2, SORL1, SOX13, SOX17, SP110, SPAG5, SPC25, SPDEF, SPIB, SPINK1, SPRED3, SRP9, SRPX, ST6GALNAC2, ST8SIA4, STAB1, STAP1, STARD10, STBD1, STC2, STEAP3, STIL, STIP1, STXBP6, SUGCT, SULT1B1, SULT1C2, SUPT16H, SUV39H1, SV2C, SVIP, SWAP70, SYCN, SYCP1, SYK, SYNE4, TACC3, TAGLN, TBX2, TC2N, TCEA3, TCF24, TCOF1, TDRD6, TEAD2, TEF, TEX9, TF, TFDP1, TFF2, TFF3, TGFBR3, TH, THEMIS2, THRSP, TICRR, TIMM8B, TIMP3, TIMP4, TINAG, TINAGL1, TKFC, TLE6, TLR6, TLR9, TM2D1, TM4SF1, TM4SF20, TM4SF5, TM6SF2, TMED3, TMED6, TMEM131, TMEM141, TMEM171, TMEM218, TMEM236, TMEM255A, TMEM54, TMEM97, TMPRSS15, TMPRSS4, TNFSF12, TNS1, TNS2, TOP1, TOP2A, TOPBP1, TOX2, TPD52L1, TPX2, TREH, TRIM31, TRIM59, TRIP13, TRPC3, TSGA10IP, TSPAN4, TSPAN8, TTC23, TTF2, TTN, TUBA3E, TUBAL3, UGT1A1, UGT2A3, UGT2B28, UHRF1, UMOD, UNC93A, UPK3A, UPK3B, UPRT, USE1, USP34, USP44, UTP20, VAV1, VEGFD, VIPR2, VKORC1, VLDLR, VPS13A, VPS13B, VTN, VWCE, VWF, WDFY4, WDHD1, WDR44, WDR72, WFDC1, WFDC2, WIPF1, WNT7A, WTIP, XKR9, XPO4, YAP1, YTHDC2, ZBED6, ZC3H12D, ZG16, ZGRF1, ZNF407, ZNF503, ZNF605, ZNF624, ZNF800, ZWILCH
Column: 42003_2024_6527_MOESM4_ESM.xlsx-Sheet1-Unnamed_9

Paper: PMC11233560 (part 3 of 3)
